Paper: PMC12818244 (part 5 of 5)
Gene lists read by software from the paper's tables and supplementary files (Rummagene). Names were converted to human gene symbols, whatever the organism studied; row order is not kept.

Column: mmc5.xlsx-Cluster_Und-Gene
Genes (518): ARHGAP17 RIMKLB TCEA2 ATP11A RNF152 H2BC21 BEND7 PLEKHA5 SLC24A4 RXFP1 TMOD1 GALNTL5 MYH14 ASIP VPS13C ZNF516 PRKN DPY19L1 PGR ATP6V0A1 GSTM3 PHF11 ADAMTS12 ITPR2 TUT4 ADCY7 CERS6 NR3C2 PPP3CA ARID5B PDLIM5 MDGA2 REPS2 SYCP2 HPCAL1 IL1RAP BCL2 VNN1 ZHX2 MYOM1 KMT2E RALGAPA1 RNF150 SAMD9 MYO1B FDFT1 MX1 CRYAB EMP2 TIMP3 PTGS2 IL18R1 DPP10 MAP3K14 PARP9 LRRTM4 CATSPERG ASXL3 SOX13 IL1A KIAA1958 PPM1L EGF ZNRF2 IL24 CACNA1D ZFYVE28 ETV6 STAT1 CCNJ FUT2 RAB26 ITGB4 PHGDH SKAP2 GRIK1 ASAH1 CAVIN3 TBC1D30 ATP13A4 SH3YL1 LGALS3 SRSF10 CLDN8 HSD17B7 CNOT2 IFI6 PIK3C2B HDAC4 NRIP1 TRIM2 AGBL3 MAP7 BCKDHB CTTNBP2 SLAIN1 NDP UPP1 MALL SLIT2 PLCB1 ME3 KRT7 SEMA6D CDH13 SLC28A2 NPR3 CASZ1 FDPS SEPTIN8 LHFPL3 B2M TFCP2L1 CA8 MEF2A KCTD16 SLC38A1 FSTL4 SUCO MPPED2 MOCOS RGS2 FBXL17 VTCN1 STK32B NPAS3 MAST4 STK10 EVL ZNF618 IVNS1ABP EPS8 NCALD GYG2 SRGAP3 SMOC1 NTNG1 SLC19A2 FRK SHC3 SYBU CDK19 FGF7 PLS1 IFI44L COG6 PLA2G4A CACHD1 NIPAL2 FMN1 EVC MVP ARNT2 KREMEN1 NTRK2 SORBS2 VWA5A WDR11 ABCG2 STXBP1 MITF CNNM1 PPFIBP2 THRB CRYBG3 MT1A BARX2 GNA14 GLIS3 CADPS2 FILIP1 NAALADL2 MAGI1 CAMK1D ITGA6 FCSK FHIP1A C9orf72 RABEP1 ENTPD1 TRPC1 TC2N DRC11 S100A2 SLC9A4 TSPAN5 IRF2 GCNT1 TNIK TMEM131L TRMT9B ACOT7 ITSN2 SORL1 RNF144B PARP14 ABCA1 DNM3 POFUT3 CCN2 PKHD1 SESTD1 PLCB4 PRKD3 PARP12 BMP2K METTL17 ADAM28 STAT3 DIP2C IFNAR2 RAB27A KSR2 ARHGEF28 MLLT3 TANC2 KCNJ15 FNBP1 ELOVL2 PPEF2 SCNN1A ULK4 PLEKHG1 SDK1 H2BC5 HDC GALNT18 CFTR GARNL3 ODAD2 PHYH NAAA CCT6B ADGRF1 TRPS1 KCNK1 LRBA B3GALNT1 RFK SPAG1 PITPNC1 TNFAIP8 ZHX3 PDGFD DIAPH2 FOXO1 OPHN1 N4BP2L1 MEIS1 TBC1D4 RHOBTB3 DPYSL3 HOXB6 ARHGAP27 GRHL2 TBC1D22A LARGE1 EHF PCDH18 BMPR1B TRIM16 HPGD CYTH1 PAM MMP8 PAX2 ATP6V1C2 MAML2 SLCO1A2 RBP4 DDAH1 LRCH1 IFIH1 IL1RAPL2 MECOM THSD4 FRMD3 PARM1 CLIP4 RSAD2 ZNRF1 NEO1 PCNX1 PTPRQ PGCKA1 AGPAT3 SLC60A1 SLC6A15 PLSCR4 CRIM1 SMURF1 SP140 TP53INP1 DEFB1 NBEAL1 SH3PXD2A LGR4 ENPP3 MTCL1 TMPRSS2 AR PTPRE CCDC3 TCTN3 MET DGKG TRPV6 SHANK2 CYFIP2 TMPRSS4 TRIM25 TBC1D9 ICA1 ADCK5 PADI2 CCDC170 ERBB4 TMTC2 HOXB7 NSG2 SESN3 AGR2 LRGUK ELF3 MAL2 ITPRID2 MYO5B NELL1 ISG15 CYP7A1 ATP8A1 SETBP1 ILDR1 ITGA2 CFD LRP12 IRAK3 EPAS1 BHLHE40 FHIT HERC5 GNG12 SORCS3 EPS8L2 KCNMB4 ARHGEF37 CC2D2B HERC6 MYZAP PKHD1L1 KLHL14 ZDHHC2 MGAT4D OSBPL3 WDR72 CLGN PRICKLE2 ATP1A1 FAM20A PDE3A SRPK2 ST7L LMO7 BAZ2B TMEM185A MARCHF8 NMU KIDINS220 RELCH RGS12 LEF1 SHROOM4 PTPRF WIPI1 EPB41L4B H2AC25 TNKS TLL2 IKZF2 GRIN2A GUCY1A1 IGF1R NFIB MGST2 SOX5 PIGB OAS2 GRK5 SLC37A1 ARSD CHL1 NFIC NHS MTSS1 CNOT6L ESR1 SMC6 SNPH ATP8B1 MOCS1 TPD52L1 EFNA5 MYO5C STAC TRPM6 ABTB3 EYA2 ALDH1A3 CBX6 MAP4K3 TRIM44 GNB5 TXNIP ACSL5 HACD4 ARHGEF38 KIAA1217 SGSM1 RETREG1 IL10RB PCDHAC2 GPR39 SEMA6A NPAS2 CNTN3 BCAT1 IL1R1 CMIP DDX60 FRYL SAT1 MAP1B S100A1 PRKCE ZFHX3 ZBTB7C ADARB1 MAX TSPO SLC2A13 PRKAG2 AUTS2 MBOAT2 SLC35F3 TRANK1 SYNE2 TRAF3IP2 STX18 MAML3 FAM13A PRELID2 NSG1 REPS1 PSAT1 FYB2 USP6NL MFSD6 CNDP1 DLX5 ENOSF1 HOXB4 GLCCI1 ITGB8 CYP2E1 MBNL1 ADGRA3 ATOSA TMEM87A CWH43 SNTB1 TUSC3 DCDC2 ABLIM1 HOXB3 MGST1 SETX FRAS1 HECTD4 ZBTB38 PSPH XKR6 LAMA3 ANXA4 GANC ETV1 RIGI FGFR2 JUNB PDGFC CCDC149 IFNE F3 USF3 RNPC3 PRR5L WLS PCED1B RXFP3 UNC93A PRKCH C1QTNF3 NPNT PHF21A KCTD1 FMNL2 SLC24A3 ATP6V1B1 LONRF3 SKAP1 NOS1AP NOS1 FBXW11 SLC28A3 JARID2 JAZF1 GNAQ IFI44 FFAR4

Column: mmc9.xlsx-eregulon_metadata_embryo-TF
Genes (88): BCL11B CUX1 AFF4 ATF4 PRDM10 MLLT10 ZBTB11 AHCTF1 SMAD2 FOSL1 FOSB ZBTB2 SOX17 GATA3 KLF6 POU2F1 FOS TFDP2 BACH1 FOXO1 ZNF143 FOXN2 NFXL1 E2F3 CREB5 ZNF280D IRF4 SALL4 CEBPB PBX3 SREBF1 BNC2 PAX2 CTCF ZBTB8A GRHL1 ZNF367 MAFG RCOR1 KLF4 KLF8 SMARCC1 NR2C2 GATA6 TFAP2A SP1 KAT7 EOMES KLF9 MTA3 TRPS1 NFE2L3 CREB3L2 HNF1B ETV1 TFAP2C ZNF213 NFYC VEZF1 ETV5 CREB1 KLF12 KLF5 NRF1 ZNF496 ZNF148 SMAD6 TEAD4 EGR1 SP3 MAZ HMGXB3 HNF4A WT1 E2F5 YY1 HMGA1 SREBF2 HSF5 MAFF LIN28B GATA2 JUN PBX4 PRDM5 SMAD3 HES1 GATA4

Column: mmc9.xlsx-eregulon_motif_embryons-Regulon
Genes (745): MGA TFEB JUNB HMGA1 ZNF592 KLF15 GRHL1 ZNF652 HES4 TP53 CIC GATA1 SP6 MLXIPL PRRX1 ZNF219 BARX1 IKZF2 ZNF235 UNCX KLF13 ZBTB35 KLF4 HES1 BCL6 ALX4 KLF12 ZNF512 EMX2 STAT5A ZBTB43 RORC RELB NKX2-8 LMX1B NFIA ZNF84 STAT4 DEAF1 PHTF1 ZNF34 EVX2 PTF1A CDX1 HOXA11 EOMES SALL2 ZNF207 TFAP2C ZNF526 POU3F1 BHLHA9 LHX1 POU4F3 SATB2 SALL4 FEZF2 ZNF7 BARHL1 GATA5 ZNF18 ZNF354B NR1H4 HOXB9 HLX ZNF37A ATF4 HOXA9 PAX3 NR6A1 BHLHE40 HOXC13 GBX2 RAX2 FOXG1 ZKSCAN7 LMX1A RFXANK HOXB6 VAX2 PRDM5 TCFL5 CUX1 EGR4 SMAD5 TEAD3 ZNF384 PBX2 OVOL3 ZNF667 NKX2-5 ETV5 GATA6 NFE2L1 NFIL3 SNAPC4 ZGLP1 NKX3-2 FOXJ2 HOXD13 PPARG OTX2 VEZF1 NKX6-1 STAT3 SIX5 ZFY GTF2IRD1 BMAL2 THRA TBX2 ZFP57 OVOL1 NRF1 NME1 TCF7L2 HMBOX1 ZNF71 HELT TWIST1 HOXD10 VSX2 MEIS2 ZBTB11 NR2F2 ONECUT2 ZFP64 GLI3 SOX12 ZNF655 ZNF613 GATA2 HOXB4 POU2F2 ZNF467 SP9 TFE3 HOXC8 HOXD9 RBAK SRF NRL ONECUT1 POU3F3 GATAD2A ZNF740 ZBTB20 ZNF596 RORA KLF5 RARB NR1I2 DLX1 ZBTB2 NFYB ZNF713 ZNF287 CREB5 FOXJ3 PATZ1 NR2F1 ZNF174 TFCP2 MXI1 ESR1 ZNF232 MIXL1 SP7 ZBTB7B TFDP2 SREBF1 SOX7 ZNF16 ZNF782 NR1D2 PBX4 HOXB5 ZBTB1 SOX21 ZNF217 JUN TEF NFIX LIN28B ZNF213 PKNOX2 HOXB13 ZNF423 DRAP1 ZNF786 ZNF513 HOMEZ PITX2 BMAL1 HEY2 ATF6 MYBL1 MAFA TBX3 SETDB1 PLAG1 MEF2C HINFP GSC ZNF48 HES5 GABPB1 FOXP4 HOXA2 OVOL2 ESRRB NFYC ZBTB14 HMX3 ZBTB25 YY1 ARNT2 PBX3 LBX1 SMAD4 ARID3B PPARD NFATC4 AHRR TEAD1 ZNF304 GLIS2 NR2C1 EN2 ZSCAN26 RUNX3 HES2 BHLHA15 FOXC1 MYC IRF5 NANOG BACH1 ZFHX2 CREB3L1 ZNF175 SIX4 SP4 ATF2 SMAD2 GBX1 ZNF3 SMARCC2 ZNF12 MYCN POU2F1 PKNOX1 HNF1B PAX9 DMBX1 FOXA3 SP5 RARG INSM2 ZBTB45 NFATC3 THAP1 RXRA EGR3 ZNF574 ZNF629 ONECUT3 SP1 LHX5 ZNF24 HSF2 USF1 RFX1 ZNF280D ATF1 ZIC4 ETV4 HSF4 NKX2-6 HOXC11 CREB3L4 MTA3 E2F2 TGIF2 ZNF641 EBF1 ZNF580 FOXN2 NKX6-3 FOXL1 PAX6 SMAD3 ZNF555 ZNF770 HES7 CREB3L3 ZNF135 NKX2-2 HES3 HNF4A PAX1 FOXC2 ZIC1 PRDM6 DLX6 LHX2 ZNF22 JDP2 ZNF382 ZNF148 ZBTB40 ZNF182 FOXO3 BARX2 ZNF697 ZNF510 ZBTB44 GSX1 ZNF436 ZNF511 ARID5B ZNF133 AHCTF1 ZBTB17 NR5A1 KLF9 BATF2 SHOX2 ZKSCAN5 ZNF383 LHX8 NFE2 ZFP28 STAT6 NPAS2 ZEB1 TGIF1 SOX9 MAFF ZFP91 NHLH1 ZNF23 STAT1 ZSCAN10 NR2C2 PAX4 PAX2 SOX18 SMARCC1 HOXC10 REL CEBPA HOXC6 PPARA E4F1 ZNF300 NFXL1 CDX2 HOXD8 IRF2 MAFB POU4F2 NFE2L3 GSX2 ZNF394 NFAT5 ZBTB21 ZBTB49 PITX3 VDR SOX11 HOXA10 STAT2 NFIC HLF ZNF41 RFX5 HMGXB3 FOXK1 KLF6 MNX1 ZNF584 BATF3 LHX9 USF2 TP73 TFAP2B ZNF398 RAX ESR2 ATF6B RXRB KLF11 RCOR1 SOX6 HOXC9 SIX2 FOXP3 BCLAF1 POU6F1 RBPJ MTF1 ZNF496 SOX3 IRF6 E2F3 NR4A3 ZNF792 CREB3 CTCF ZNF341 GTF2I EGR1 IKZF1 EGR2 NR2E1 MEOX2 ZNF205 NR2E3 SCX BCL11B ZNF454 NR1D1 TLX3 ZNF527 TFEC NKX3-1 FOXA2 HMG20A ZBTB6 SIX1 ZNF143 DMRTC2 MYF6 ZBTB7A ZBED1 CEBPZ TBX21 PGR ISL1 TLX2 MLX PRDM4 SOHLH2 ZNF614 SOX13 VAX1 FOXO6 KLF7 NFATC1 GFI1 AFF4 BCL6B GMEB2 SOX8 ZNF212 KLF17 ZSCAN9 CEBPE DPRX HOXD3 TCF21 THAP11 IRF1 ZNF518B TFAP2A ATF5 ESRRA CEBPG FOSB SOX4 IRF4 ZKSCAN2 IRF3 MAF DBX2 E2F1 ZBTB37 ISL2 GCM1 CREBL2 MSC HAND1 DMRT1 ZGPAT HMX2 MEF2B SOX2 DLX2 ZFP90 ZSCAN30 E2F5 EMX1 RFX8 MEF2D ZNF639 IRF9 RELA RFX4 ZNF45 FIGLA ZNF579 AHR ZNF189 ZNF396 NR3C1 PLAGL2 NFKB1 CREB3L2 HOXA7 SMAD6 MZF1 NR1I3 ZNF197 TCF7 LHX6 KLF10 MEIS1 NCOA1 MEOX1 ZNF367 SMARCA1 BHLHE41 ZNF644 BARHL2 BATF ZNF566 ZNF281 ZNF684 BNC1 FOXP1 POU3F2 BACH2 OSR1 STAT5B MSX1 ALX1 LHX3 ARID3C NR4A1 ZNF444 ZNF692 ARX FOS ZNF507 NEUROD1 ZNF711 ZNF449 MSX2 SOX30 TCF23 DRGX MAFK MYB ZNF260 SMAD9 ZFP69B CLOCK FOXM1 TULP1 HNF1A VSX1 TBX6 ZBTB12 ZNF446 HSF5 HBP1 TRPS1 E2F7 KLF2 NR1H3 RFX6 FOXO4 SIX6 NR1H2 FOXA1 HAND2 HOXB7 ZNF783 CREB1 TCF3 SP3 HOXC4 LHX4 CRX CEBPB PLAGL1 E2F6 HSF1 ZNF565 GATA3 TWIST2 DBP IRX5 LEF1 XBP1 IKZF3 SOX17 HEYL E2F8 FOSL1 NKX2-4 IRF7 NFKB2 NFATC2 GCM2 ZBED5 TEAD2 MYBL2 TEAD4 POU1F1 KLF1 RORB NKX6-2 BSX ZNF484 SP2 HIC1 DLX4 HES6 ZNF200 PRDM1 RARA NKX2-3 MYPOP ZNF2 KLF16 NR2F6 ALX3 SP8 DLX5 RFX2 NKX2-1 MAFG PRDM10 HESX1 PAX7 WT1 KLF14 CDX4 ATF3 ZSCAN31 ZNF202 GMEB1 ATF7 ZNF662 KAT7 GATAD1 EN1 ZNF362 TBX1 ZBTB46 KLF3 SOX10 ZNF529 SOX5 KLF8 PRRX2 HOXA1 HOXA5 MAX FOXO1 LBX2 ARNT HOXB8 PDX1 HOXB3 HNF4G ZKSCAN8 ZSCAN29 RXRG ETV1 ZBTB8A BNC2 HHEX CUX2 ZNF333 LCORL MLLT10 ZNF76 SOX14 TAL1 SMAD1 GSC2 PEG3 ZFP82 SIX3 MEIS3 FOXD3 SREBF2 PAX5 HEY1 RFX3 PROX1 GFI1B E2F4 NR5A2 EVX1 DLX3 TFAP2D HOXD11 FOXB1 POU2F3 NOBOX MECOM ZNF311 MECP2 NKX1-1 HOXD1 ARID3A ISX ZXDC OTX1 NKX1-2 TFDP1 CEBPD TCF15 ZNF250 SPZ1 NR4A2 HOXB2 FOSL2 ZNF570 HOXA13 MAZ TFAP2E ZNF180 TCF24 HMX1 ZNF891 IRF8 MITF THRB HOXD4 ZNF576 RUNX1 HOXA3 PITX1 BCL11A NFE2L2 HOXC12 GATA4 ZNF354C NFYA ZNF660
